Paper: PMC2732924
Source: Rummagene, which extracts columns of genes from supplementary tables. Genes are given as human symbols even where the study used another organism, and not in the table's order.

Column: 1755-8794-2-50.nxml--Gene
Caption: of a number of chemokines and cytokines genes was highly induced following treatment of K1**3**  Luminex-based multiplex cytokine assay showing the expression of chemokines and cytokines in the supernatants of HUVEC Vector and K13-ER cells with and without 4OHT treatment and following infection with KSHVIL-1bIL-2IL-4IL-5IL-6IL-8IL-10IFN-γCSF2TNF-αEOTAXINMCP-1MIP-1αMIP-1βCCL5EGFVEGFFGF-βG-CSFHGFCXCL10IL-12p40IL-13IL-15IL-17IFN-αMIGIL-1αIL-7IL-1RαIL-2RGROαMCP-2MCP-3
Genes (63): ACKR3, ADAMTS18, BIRC3, CCL14, CCL2, CCL20, CCL5, COXFA4L3, CSF2, CX3CL1, CXCL10, CXCL2, CXCL3, CXCL5, CXCL8, CXCR4, DUSP4, EBI3, GCH1, HLA-B, HLA-F, HLA-G, HSD11B1, ICAM1, IGFBP5, IL32, IL6, IL7R, ISG20, KRT18, LAMC2, LDB2, LTBP2, LYVE1, MMP10, MX2, MYLK, NBN, NCOA7, NFKBIA, PALMD, PAPLN, PLA1A, POSTN, PSMB9, RGS4, RGS5, RNASE1, RSAD2, RTP4, SELE, SLC7A2, SOD2, TAP1, TFPI2, TNFAIP2, TNFAIP3, TNFAIP6, TNFSF13B, TNIP1, UBD, UPK1B, VCAM1

Column: 1755-8794-2-50.nxml--Cytokines
Genes (19): CCL2, CCL5, CCL7, CCL8, CSF2, CXCL10, CXCL9, EGF, HGF, IL10, IL13, IL15, IL17A, IL2, IL4, IL5, IL6, IL7, VEGFA
